Paper: PMC8447659
Gene lists read by software from the paper's tables and supplementary files (Rummagene). Names were converted to human gene symbols, whatever the organism studied; row order is not kept.

Column: 13148_2021_1160_MOESM1_ESM.xlsx-Feuil1-Suppelemntary_Table_1_Genes_regulated_by_SETD8_in_p53wt_myeloma_cell_lines
Caption: identify gene expression alterations caused by SETD8 inhibition in HMCLs, we isolated total RNAs **1**  Additional file 1: Table 1 Genes regulated by SETD8 in p53wt myeloma cell lines. Differential expression analysis was performed using DESeq2 pipeline. p values were adjusted to control the global FDR across all comparisons with the default option of the DESeq2 package. Genes were considered differentially expressed if they had an adjusted p value of 0.05 and a fold change of 1.5
Genes (1043): H2AC6, NAA38, BIRC5, GLIPR2, CKS2, LPXN, ACADSB, MDN1, SLC12A7, C4A, SPRR2D, CCT6B, ST6GALNAC3, SPAG4, CPA4, AGO4, ADISSP, S100Z, H2BC11, TEDC2, GSR, PTMA, SMAD3, LONRF1, ARG2, GSDMB, BICDL1, PSRC1, GCH1, BUB1B, TSR3, ABCD1, TRIM38, GPR171, DQX1, SEMA6D, LGALS9, HMGN5, PRR15, FUCA1, CYP2C9, COQ3, N4BP2L1, KLK2, GNE, PTP4A1, MPP7, TPST2, TRIM49B, NIBAN1, ATF3, RABL3, CCN4, FAM78B, DNAH6, EFNA3, FOSL2, HSPH1, DRC8, MSRB1, DDX60, ARSA, MACC1, UBQLN1, DCST2, SMARCA1, AP3D1, TUBA4A, PHF7, ZNF710, CSPP1, IFIT3, DSP, RUNX2, FRAT2, IFI44, OLFML2B, H3C14, PIK3IP1, PLEKHN1, AP3B2, SCNN1D, ZNRD2, IL10RA, SH3GL2, EPOR, TSKU, UBE2E2, C1QTNF6, CAPG, GPR137B, TSHZ3, DMRTA1, PMAIP1, KITLG, FADS3, CYP4F2, CTDSPL, TNNT1, HSPG2, CDK19, PYCR3, ERV3-1, RAB3C, POLR3G, PPL, ADGRG1, CENPA, CD300C, AHSA1, PHF11, GRM8, MTDH, GAS2L3, BCAN, LAPTM5, TJP1, SNTB2, F2RL3, MCRIP1, PLAC8, DNMBP, HMGB1, PVRIG, SDCBP2, INKA2, SESN3, CHN1, SHOX2, ZNF701, H2BC12L, TG, TSNAXIP1, AMT, CEND1, ERMAP, ADAMTS7, WWC1, TRIM51G, CCNB1, STX1B, SPPL2A, KLF7, IFNLR1, PLCG2, BLNK, GDPD1, BTG2, CACYBP, LGI4, VWCE, UBE2QL1, PGLYRP2, IL22RA1, TCHH, MAD2L1, ITPRIPL2, MBD3L4, PRAMEF11, ZMAT1, LPIN3, DGKG, ADPRH, DFFB, ZNF274, MRAP2, ANLN, ENAH, SFN, KRCC1, CYSRT1, TERT, SEPTIN6, FBXO4, ABCA7, KCNC3, SUSD1, DMC1, APOBR, ARMH1, ST8SIA2, SLC2A8, MIB2, GALNT18, MUC2, LYAR, TRPC1, COL5A1, DGKQ, FZD6, PCYOX1L, HBA1, NFKBIZ, BMF, NCR3LG1, PRAMEF15, IGFL2, SLCO3A1, CRYBB1, COPRS, MMP25, MERTK, GSPT1, PKD2, RIN1, RPL7L1, MDM2, FN1, IFIT1, AKAP5, CCDC180, PLEKHG2, WWC3, GRHL3, MYB, CDCP1, ABCC6, RCC1, AHRR, ALOX5, ZNF763, FILIP1, LAMB3, PTBP3, DCPS, MBD3L5, MAP3K12, ZNF606, CDC20, KCNN2, APC2, ARMH4, BTBD19, MYCT1, RGL1, RND3, MATN1, FARP2, YPEL3, EMB, KDM1A, TRAF3, ADM5, INPP1, CRYBA4, GPR132, INCENP, CD3E, CARD14, TUBA1C, SGTA, TSPAN7, SELPLG, NOP16, EGR2, PJVK, CDKN1A, NCF2, ACTA2, CCDC38, BAG4, STAG3, FCER1G, KIR2DL4, ADAMTS13, CSGALNACT2, SLFN5, DDB2, NTN1, AFAP1, CLCNKA, GUCY1A2, PTCHD4, TOB1, RSAD2, CCR1, UBA7, F2RL1, RSPH3, DNHD1, TAS1R3, RGS1, TSC22D3, RNF126, ADAMTS14, C5AR1, NCF4, EHF, PLXNB3, ICE1, ARHGEF17, PLK2, MICAL1, KALRN, PLAGL1, PIK3CG, CPNE5, LGALS9C, CES4A, GAL3ST4, MEI1, FAM117B, TTC9, FGFBP3, PANK1, H3C15, C16orf96, LGALS9B, PIP5K1B, DDIT4, GNA11, PGF, HAGHL, FZD4, CCDC136, YARS1, TCN2, GPRC5B, ACER2, GRIN2B, TRIM22, NHERF2, FRMD6, CR2, TCP1, STOM, CARD6, KCNS3, APOBEC3F, CHORDC1, TYMP, RHBDL3, RITA1, CCDC30, CAV1, PIDD1, SLC19A1, TC2N, LARP1, IL17A, GPSM2, BACH2, RIPK1, VANGL2, FRMPD2, PODXL, KCNN3, GAB1, KRABD5, TSPYL2, YWHAE, EHD4, GPR55, MT1X, AKAP19, NAT1, COCH, GOLGA1, MYO15B, SLC19A2, STX10, PTPRO, FAS, DNAJB1, PLEK, MEIS3, NDUFB9, NECTIN4, POU2F3, LRFN1, TRIM45, H2AX, TRPM8, GAR1, KIF2A, PRAMEF4, PDE4B, PHOSPHO1, DPY19L3, DHX33, HSF4, TSPAN32, NABP1, JUNB, PLEKHG3, UQCR11, TGM5, CEL, WNT10B, SLIRP, PAPPA2, EPS8L2, COL11A2, CPLANE1, MYC, PARVG, SUSD4, CDCA8, LMO7, CSF2RB, SAPCD2, TLR1, CRIP2, FOS, NBPF6, DLGAP5, ZNF79, CACNA1E, PATL2, ATP10A, FKBP6, SESN2, ZMAT3, AURKB, CEACAM1, GIMAP8, MDC1, SCNN1A, PRELID3A, PSD3, DEPDC1, RUMY1, PLP1, ARRDC3, FOXJ1, NT5E, PBX1, MIS18A, LPAR1, ZC3H12C, HRNR, FADS2, ZSCAN18, PDE4C, LACC1, S100A1, COL1A1, S100A13, CCDC122, ZNF442, TRIM43, C2orf92, TOMM20, RAB15, NEUROD4, IL9R, CDC42BPG, PKD1L1, ANK3, XAF1, ERN1, TNC, IL2RG, NINJ2, IL4R, PRRT2, POLR3K, ZNF700, POLR1C, ALG3, RIMS2, FBN1, CENPW, PRODH, NUCB2, CIMAP1B, THBS3, NAV1, MAEL, DOK5, GPR87, GPD1L, LRRC66, TMEM109, ARSI, TEP1, CAPN13, SNX15, C4B, PPP6R1, CASP4, MAML2, CHIT1, RAB3A, WDR3, IP6K3, RUMY2, CASQ1, HSPA1A, GTF2IRD2, DDIT3, TNFSF9, PHLDA1, IL6R, NPM3, ARC, PDZD4, CRACR2B, CALML6, NPTXR, IRF7, HSPA8, EBF4, WNT9A, DBN1, HSPBP1, ASB2, LGALS3, RAP2B, HTRA3, EDN2, RAB4B, DNAAF3, GDF15, ASAP2, POPDC1, ATP1A3, GNAI1, EDA2R, OASL, AHNAK2, SFRP1, MATK, ANKRD16, IQSEC3, RNF38, MAST4, MR1, XYLT1, RUMY4, JAZF1, INAVA, IFI27, DMBT1, TNIK, NR1D1, S100PBP, TNFAIP2, RCN3, NEK2, CRYZ, CUEDC1, NUBP2, GREB1, TRIM73, TFAP4, CYP4V2, MLF1, TMEFF1, SORL1, GADD45A, ADAM8, DDR1, PLK1, TSPOAP1, TMOD1, TRIM74, LCN12, NUDT11, CDK17, PPT2, SURF2, HECA, SAT1, H2BC12, JSRP1, UCK2, DEK, RECK, EBI3, PDE12, DENND2B, RNF122, ITGB5, NAGK, CCSER2, NREP, ACOXL, FAM117A, ADRA2C, RBM14, TYW2, STAT2, IL18RAP, ADGRB3, KIF14, RHBDF1, RORA, DPYS, RASD1, C2orf72, TMEM74, HSPB7, PTPRR, ITGAX, SLC16A7, PRKAR2B, SYNM, SLC2A6, IL16, MFGE8, MBOAT1, CCNA2, SHISAL1, VWF, DOCK4, LCP1, PIK3R5, CARF, HNRNPC, CALHM3, MBNL3, CATSPER1, PAX1, CHODL, NLRX1, MUC16, AASS, PRR5L, PPP1R16B, APOD, NBPF3, FSD2, DCUN1D3, CHIC1, DHRS3, NCALD, PTPN14, TIMM13, DSE, CREBRF, NID1, LCOR, SCML1, SLC7A2, CCDC88B, NTN5, RAB5B, ARMC12, DMXL2, ELMOD1, PLEKHB2, MYLK4, PLEKHG1, DRC5, ATP1A2, BCAT1, TMEM179, ALDH3B1, CXCL8, NDC1, EXT1, SLC39A3, ISG15, CDC20B, CHI3L2, CENPE, MRPS34, GTF2IRD2B, NTHL1, REXO4, GFOD1, TRPM6, PRF1, FAM107B, TP73, CCNE2, SERPINB8, HAVCR2, APOBEC3H, SELENON, FZD8, ADGRB2, HAS3, GNG4, GPLD1, CPM, NEK11, RHPN1, CSDC2, SERPINA1, RNF125, MAPDA, RPUSD1, FKBP10, KCTD1, ADA2, WDR5B, ZNF630, NHP2, TBC1D10C, C3orf18, PAFAH1B3, VIT, NUDCD1, CA10, UNC13A, CAMK2A, ZNF135, C21orf91, AVPI1, VSIG10, DUSP5, HERC5, SEMA3G, GABRB2, SOST, ASPM, CMTM3, FBXL16, COL6A3, MT2A, CCDC88A, MUC19, SEMA3B, AGBL3, SPRR2A, SPACA6, ITGB7, ANP32E, RRAD, ITGAL, RNF19B, MAPT, CXCL10, PRAMEF25, MBD3L3, BCL11A, PRC1, TMTC1, YWHAH, GDPD2, BRMS1L, ACYP1, SYT13, DDI2, NBPF4, ZNF862, FRMD4A, ARHGAP19, LRG1, KARS1, CEP295NL, PGRMC1, ZSCAN1, CCNB2, KLF10, PIP5KL1, TWNK, SEPTIN5, DLG4, NAALAD2, DDX4, ZNF441, RCN1, HOOK3, AFAP1L2, CSPG4, ARVCF, RRP9, ENC1, CD53, GZMB, NECAB3, ADAMTS1, TUSC3, ARMCX3, BRME1, USP11, HK2, NUP35, KIF20A, DEPDC1B, PPM1D, USP18, SSUH2, LIF, PARM1, SSPN, H4C8, PLA2G4C, SCN3B, SKP2, MGAM2, FLNB, RUNDC3B, TNFRSF11A, IFNG, SPOCD1, DPEP2, SRGAP3, SHC4, ANKRA2, HEY2, ALPK3, CD44, TLCD3B, PIR, LIN7A, PRPS1, CEP55, ULBP3, MAST1, SESN1, KLF4, PEG10, EPHA2, HBA2, SLC45A2, MTMR11, KCP, PRAMEF6, DENND6B, SLC34A2, HHATL, FBXO32, ELF4, PRAMEF2, BBC3, AREG, IGIP, TNS2, IL23A, C2, PLXNB2, RGL4, SLC37A2, EEIG2, FRY, CENPF, ARHGEF40, HPDL, ATP5F1D, CCDC106, RPTOR, PRAMEF9, ZC3H6, TBL3, PRMT1, LCE1E, ZSCAN30, LATS2, GRAMD1B, APOC1, KMT5A, PDCD4, XIRP1, ARHGAP11A, IGFBP3, PLAAT4, SERPINE2, GSDME, KLF11, GCDH, TUFT1, ZNF84, LGMN, KANK3, PADI4, VWA7, GSN, GLT8D2, TRIP13, FGD6, CYP19A1, CYP4F3, SPATA31C2, WDR12, ARHGAP27, TMEM198, ORAI3, SLPI, MAP2K6, TNFAIP3, CMTM7, ACCS, HSD3B7, GCAT, PHLDA3, CORO2A, ZNF396, ZBTB4, P2RX4, EFEMP2, JAK3, ALPP, WDR35, HTR7, RNF150, NCAPD2, CXCL12, GARIN1A, PLD6, NOTUM, MBD3L2, IDNK, CECR2, ITPR2, FKBP7, ALDH5A1, UBE2S, ANKRD27, CNR1, CD109, SNX32, HMMR, ARHGAP31, RFX7, ARHGAP29, LCA5, RELB, PYHIN1, KLF15, TRMT9B, EPHB3, IL18R1, CFAP54, FGFR4, C11orf21, SIPA1L2, MOV10, LCE1B, TTC39B, TMEM229B, NR2F6, OCLN, ARHGEF3, PXT1, DDX60L, NFKBIA, TP53INP1, UBE2C, PLXNB1, ZIC1, CARNS1, PALD1, TTYH1, CD55, TLE1, CNTN5, TTLL3, BIRC3, WNT8B, CDH2, PRR11, CDCA2, ISG20L2, GNLY, IQSEC2, IL21R, FLG, PDE5A, MYRIP, HLA-DPA1, KDM1B, BSPRY, SLC2A13, PCDHGC3, MICALL2, DRAXIN, MTCP1, LRRC40, MMP13, LARP6, TCOF1, CNOT12, ARHGEF6, ERCC6L, IL1R1, SLC16A3, CSF2, E2F7, MUC4, TRAF1, PDE1B, PRKAB2, TNFRSF19, AXL, CTLA4, SPC24, LMNTD2, P2RY6, WNT5B, SLC16A1, MDK, CXCR4, TUBA1B, ALDH4A1, CDCA3, SLC67A1, HNRNPA2B1, INPPL1, LRRC63, GJA3, ZNF827, CCDC85B, SCN2A, CCNO, RIMKLA, H2BC5, WFDC11, HID1, ITGAV, ABHD4, HRK, ZNF385A, DAPK2, PDGFB, CPD, SLC6A6, ZDHHC14, C3, PLIN4, ZNF425, ADCY6, GLIPR1, ATOSA, TEX22, FOXO6, TRANK1, DNAJB9, HSPA1B, CKB, SMPD3, TCIRG1, TENT5A, MYL5, CD80, TRIM43B, DHX58, MXD4, IL1RAP, CDKL2, RGS3, NDUFB10, AJAP1, TOP2A, DMPK, ABCA12, ENO3, THRA, YPEL5, TMEM200A

Column: 13148_2021_1160_MOESM1_ESM.xlsx-Feuil1-Unnamed_1
Genes (1048): UCK2, LRRC63, ADAMTS1, PALM2AKAP2, RHBDL3, NHERF2, ZMAT1, ITPRIPL2, CACYBP, MAPT, MT1X, RNF126, IL17A, H4C8, PDZD4, N4BP2L1, CENPE, ARG2, VSIG10, CFAP54, MAST4, POLR3K, MACC1, NECTIN4, MDN1, LYAR, NINJ2, SSUH2, ADAM8, NUCB2, F2RL3, ISG15, KDM1B, PLEKHG1, KIR2DL4, SRGAP3, CDK19, NEK2, HOOK3, ZNF701, CCDC88B, PAX1, SCNN1A, DHRS3, TP53INP1, RECK, WWC1, CENPW, JAK3, ST6GALNAC3, DEPDC1B, DDX4, LIN7A, CAPG, PDE4B, USP18, PLAGL1, ZNF135, SLCO3A1, PLK1, TRIP13, CYP19A1, LCN12, SCN3B, SELPLG, ABCC6, WNT5B, SPRR2A, TRIM45, UBE2S, DLGAP5, DMXL2, HERC5, DDB2, RAB5B, CAPN13, GAL3ST4, KCTD1, ASPM, JAZF1, DDX60L, PLEKHN1, P2RY6, SLC16A3, RSPH3, SGTA, ANKRD27, ACYP1, C3orf18, RELB, ABHD4, ADRA2C, ARSI, HMGN5, ZNF79, CHIC1, FLG, BACH2, ITGAV, ITGB5, MAST1, STAG3, SERPINA1, DPYS, STAT2, CCN4, CACNA1E, BSPRY, RNF19B, KIF2A, HAS3, AASS, PHLDA1, GRHL3, GADD45A, FBXO4, IL23A, FAS, CCDC88A, FZD6, IL4R, BCL11A, PDE12, RAB3A, KIF20A, GRIN2B, GCAT, PATL2, SLIRP, NEUROD4, MICAL1, GPR137B, CD300C, IL18RAP, ADPRH, SPAG4, COCH, GCDH, CCDC106, ARMCX3, PPP1R16B, PLP1, SLC7A2, CSPG4, H2BC12, FGFR4, ALPK3, TMEM179, PRAMEF15, ITGAX, WNT10B, AFAP1, ARRDC3, PMAIP1, OLFML2B, SLC2A13, NTN1, ACER2, C11orf21, ARMH4, XAF1, ARHGEF6, TEDC2, YWHAE, IFIT1, UBA7, MYRIP, PDGFB, CEP295NL, CARNS1, TUBA1C, VWCE, MEI1, BTBD19, LPIN3, BAG4, EPHA2, TCIRG1, E2F7, GLT8D2, FBXO32, ITPR2, NBPF3, NAA38, ARHGAP29, TTYH1, SYT13, WDR35, MAEL, SLC34A2, GCH1, AP3B2, LGALS9, IFIT3, TC2N, DRC8, IDNK, FAM107B, FRMD6, CPA4, PIK3R5, ELMOD1, INAVA, SSPN, MSRB1, IFNG, SLC19A1, STOM, GSR, CALML6, CA10, COL6A3, TYMP, APOBR, DAPK2, PRPS1, PADI4, RITA1, APOBEC3F, MEIS3, ZBTB4, CASP4, C3, DENND2B, HLA-DPA1, TMEM229B, TLE1, FADS3, ZC3H12C, UBQLN1, MDC1, EEIG2, P2RX4, ALDH5A1, NT5E, ARHGEF40, LMNTD2, LRFN1, HBA2, CENPA, CSDC2, DHX58, PLCG2, GABRB2, BIRC3, ADAMTS7, WFDC11, ZNF385A, RCN3, PRR11, AKAP5, TRMT9B, TNFRSF11A, NREP, RRAD, ZSCAN1, KCNS3, ARVCF, LONRF1, SLC12A7, XYLT1, TRIM43, WNT8B, SAPCD2, PSRC1, FLNB, NCR3LG1, PRR5L, RORA, GPLD1, DMC1, SHC4, ZNF274, RPL7L1, MOV10, IQSEC2, EFNA3, DNAJB1, SELENON, DDR1, FGFBP3, ISG20L2, AKAP19, RNF150, ITGB7, NUBP2, REXO4, CIMAP1B, TSNAXIP1, IGIP, PHF7, PVRIG, S100Z, NLRX1, ABCD1, CHN1, IFNLR1, C2orf72, HSPG2, SLC39A3, CXCL10, PDE5A, MBD3L2, CYP4F3, ATF3, MAP2K6, TNC, DDX60, IFI27, APOBEC3H, STX1B, GFOD1, FCER1G, HSPBP1, SHOX2, RND3, HAGHL, PTPRO, SLC2A8, TRIM43B, ZNF441, MPP7, TCHH, MAML2, UQCR11, BRME1, GNLY, DNAH6, TNFAIP3, IL10RA, HEY2, INPP1, CHN2, FSD2, TG, CCNB2, LAPTM5, CUEDC1, GAR1, GSDMB, NID1, ABCA12, PLEK, TSHZ3, SESN3, KALRN, ENO3, C2, ASB2, HSPH1, ZNF827, NAGK, SKP2, SLC19A2, HNRNPA2B1, GLIPR2, ARHGEF3, TEP1, CCSER2, TYW2, ENC1, MBD3L3, CRYBB1, IL16, LCP1, FZD8, DSP, HSPA8, ST8SIA2, TMTC1, IL6R, MXD4, KLF10, CRACR2B, HRK, MBD3L5, ALOX5, FAM117A, LACC1, AHNAK2, PLEKHG2, BICDL1, CPNE5, PPP6R1, ANK3, CD3E, PRR15, GTF2IRD2, TTLL3, SCNN1D, SSU72L4, TMEM200A, NECAB3, HNRNPC, RPTOR, RCC1, WDR3, PAFAH1B3, SLC37A2, CDCP1, MICALL2, OASL, PTBP3, CEACAM1, PHOSPHO1, KLF11, LCA5, EPHB3, NUDT11, CCDC122, TBL3, PGLYRP2, MAD2L1, TP73, KLF4, PRAMEF6, ADM5, RBM14, CEL, KCNN2, MATK, EPS8L2, CDKL2, KLF7, MYO15B, NR1D1, GDPD1, CSGALNACT2, SFN, NBPF4, PJVK, ASAP2, MYLK4, MTCP1, PLK2, SURF2, NFKBIZ, CCDC30, HSPB7, CRIP2, CENPF, EBI3, TPST2, SPPL2A, TRIM22, KCP, PRAMEF26, PLXNB3, DPEP2, JSRP1, CARD6, RFX7, PCDHGC3, NCAPD2, PRAMEF11, USP11, ZNF117, PPL, PRAMEF4, VIT, AFAP1L2, RNF122, NDUFB10, TNIK, IRF7, AREG, FOXO6, ARHGAP27, POLR3G, CD80, TRIM51G, CDKN1A, C16orf96, RNF125, GPR132, PIK3CG, ADISSP, MUC16, PHLDA3, ZNF862, POU2F3, HMGB1, PARM1, WDR12, FKBP6, ZNF84, CCDC85B, DEPDC1, DNMBP, GARIN1A, BLNK, FGD6, PLAC8, GDF15, HPDL, H3C15, TOB1, LGALS3, THBS3, YARS1, ZNF630, SESN1, HHATL, DENND6B, VANGL2, SCN2A, TMEM109, RNF38, LRRC66, IL1R1, SESN2, LRG1, IP6K3, SOST, LATS2, FRAT2, INKA2, TMEM74, SLC45A2, UBE2E2, SORL1, YPEL3, PKD2, CKB, MAP3K12, TLCD3B, RUMY2, BBC3, CCNB1, HECA, ADGRB2, TRPM8, PLAAT4, PRODH, ZNF710, NOP16, ANKRA2, EPOR, FBXL16, MBOAT1, MDM2, AXL, PRAMEF25, ATP10A, ANKRD16, H3C14, CDCA8, SMAD3, COL1A1, CMTM3, DCST2, DMBT1, PKD1L1, MIS18A, TSKU, MLF1, KRABD5, CYP4V2, CCT6B, GPR55, NPTXR, TENT5A, UBE2C, LCE1B, PDE1B, COL11A2, TRIM74, PLEKHB2, GDPD2, SLC67A1, ALDH4A1, SH3GL2, ATP5F1D, LMO7, STX10, DNHD1, DDI2, SCML1, GRAMD1B, CALHM3, ZNF700, ITGAL, S100A1, GPR171, PDE4C, SLPI, CXCR4, PTPRR, IL21R, GAS2L3, SEPTIN5, TRIM73, TRAF3, IL2RG, LARP1, WWC3, ZSCAN30, CTLA4, ERV3-1, TUBA4A, AHSA1, AGO4, SEMA6D, PLXNB2, LPAR1, C1QTNF6, TNNT1, TRAF1, SUSD4, HID1, IL1RAP, NCF4, DCUN1D3, PANK1, NCALD, GREB1, MATN1, GOLGA1, ERMAP, CCNE2, COPRS, PBX1, SEMA3G, PCYOX1L, TOP2A, PODXL, GUCY1A2, TCP1, GTF2IRD2B, DMPK, PEG10, INCENP, BTG2, PRAMEF2, CAV1, EXT1, LPXN, C21orf91, PTMA, RHPN1, PLEKHG3, SPATA31C2, TUBA1B, PIK3IP1, NIBAN1, PSD3, RAB3C, HSF4, MUC4, ARMH1, LGI4, MTMR11, PPT2, OCLN, SUSD1, SEMA3B, MYCT1, BRMS1L, AVPI1, TCN2, FAM78B, F2RL1, CPD, C5AR1, PDCD4, ANLN, DLG4, SNX15, AMT, RGL1, SHISAL1, TUFT1, HMMR, MBNL3, HK2, CCNA2, CLCNKA, MIB2, GPSM2, TSPYL2, RCN1, DCPS, YWHAH, CECR2, CHODL, CREBRF, UBE2QL1, LGALS9C, PTCHD4, DOCK4, ZSCAN18, ACTA2, GAB1, NTHL1, CDK17, PPM1D, ADGRB3, DRC5, ALPP, PAPPA2, TNFRSF19, ZNF442, FAM117B, ULBP3, ZIC1, RIPK1, CSF2, ACCS, RAB15, BCAT1, CDC20B, POPDC1, HTRA3, TERT, GJA3, ARHGEF17, PRKAB2, FOS, RUMY4, GPD1L, TGM5, S100A13, DHX33, HRNR, GPR87, NABP1, THRA, IL22RA1, MFGE8, CARD14, RIMKLA, EGR2, RGS1, KRCC1, ARHGAP31, ERCC6L, TTC9, PALD1, CXCL8, FUCA1, FRY, MRPS34, NPM3, MYC, ZNRD2, FADS2, APC2, TNS2, MUC2, FRMPD2, COL5A1, GALNT18, GSDME, SPACA6, AJAP1, CR2, DEK, POLR1C, ZMAT3, NUP35, CTDSPL, CES4A, AURKB, PXT1, TBC1D10C, APOD, RIN1, TOMM20, KARS1, TSPAN7, CCDC180, TJP1, ARC, PRMT1, CASQ1, DNAJB9, SERPINE2, DOK5, SIPA1L2, EBF4, SERPINB8, ORAI3, MBD3L4, BCAN, DRAXIN, NBPF6, SPOCD1, VWA7, C2orf92, CCDC136, LGMN, BIRC5, KIF14, NUDCD1, ANP32E, PRC1, SLC16A7, RGS3, EFEMP2, NDC1, FARP2, MMP13, SMARCA1, TFAP4, CD44, MRAP2, MYL5, HAVCR2, MUC19, LAMB3, MR1, GZMB, UNC13A, MMP25, HBA1, EDA2R, ABCA7, VWF, DBN1, DDIT3, NAV1, CAMK2A, MERTK, IL9R, RAB4B, MTDH, MAPDA, CRYZ, SEPTIN6, TNFAIP2, ARSA, ARHGAP11A, H2AX, KLF15, ZNF763, ENAH, DFFB, PIR, SAT1, ADCY6, BTBD8, CPM, MYB, SNTB2, NHP2, KITLG, PLXNB1, CCNO, WDR5B, ACADSB, CD55, PRELID3A, HSD3B7, CCR1, DQX1, NAT1, LARP6, RABL3, AGBL3, CDC20, PHF11, FBN1, DPY19L3, SPC24, TMEFF1, CPLANE1, TEX22, GRM8, ERN1, H2AC6, GNAI1, TCOF1, SDCBP2, H2BC5, KMT5A, TRIM49B, RUMY1, FOXJ1, GSPT1, PIDD1, TMOD1, PYCR3, ELF4, FKBP7, SMPD3, CKS2, INPPL1, JUNB, MDK, GNA11, GPRC5B, DCAF5, ALDH3B1, GSN, NDUFB9, HSPA1B, DNAAF3, BMF, DUSP5, RUNDC3B, SPRR2D, ADAMTS14, TSPOAP1, WNT9A, NR2F6, YPEL5, ZNF606, PTP4A1, ICE1, SLFN5, SLC16A1, CD53, PRRT2, MGAM2, CATSPER1, PLA2G4C, CDC42BPG, HTR7, KCNN3, FKBP10, DSE, RHBDF1, C4A, ATOSA, PRKAR2B, KCNC3, CEP55, MT2A, AP3D1, DGKQ, ZDHHC14, TRANK1, DMRTA1, CD109, PIP5KL1, CYSRT1, CNTN5, EDN2, NOTUM, RAP2B, GNG4, PARVG, HSPA1A, ADAMTS13, TUSC3, CNR1, COQ3, RUNX2, CDCA2, PYHIN1, TSPAN32, PLIN4, ATP1A2, NCF2, PIP5K1B, CDH2, FRMD4A, RGL4, NEK11, CHORDC1, H2BC12L, FN1, TAS1R3, CYP2C9, TNFSF9, KDM1A, H2BC11, SFRP1, TTC39B, NFKBIA, EHD4, PGF, RASD1, BUB1B, SLC6A6, CSF2RB, DDIT4, CHIT1, CSPP1, ADA2, TMEM198, LIF, ZC3H6, LRRC40, SLC2A6, FILIP1, FOSL2, ZNF425, CXCL12, CYP4F2, SYNM, GLIPR1, CHI3L2, ACOXL, DGKG, TIMM13, PLD6, GIMAP8, TRPM6, EMB, KANK3, IFI44, SNX32, RPUSD1, PRF1, LCE1E, LCOR, EHF, LGALS9B, PGRMC1, ATP1A3, ARMC12, TSR3, TRPC1, CCDC38, C4B, CRYBA4, ADGRG1, ZNF396, IQSEC3, CARF, IGFBP3, S100PBP, XIRP1, RIMS2, IL18R1, ARHGAP19, CNOT12, CMTM7, CEND1, CORO2A, TSC22D3, APOC1, KLK2, PTPN14, RSAD2, NTN5, MCRIP1, RRP9, FZD4, AHRR, TRIM38, GNE, ALG3, NAALAD2, CDCA3, IGFL2, TLR1
